Paper: PMC8117561
Source: Rummagene, which extracts columns of genes from supplementary tables. Genes are given as human symbols even where the study used another organism, and not in the table's order.

Column: 12967_2021_2858_MOESM2_ESM.xlsx-1_ELK3_LTA4H_LGR5_fusions-gene1
Caption: STLMS core signature also contained the previously known immunohistochemical markers such as MYLK and CASQ**2**  Additional file 2. Additional table
Genes (18): ARFGEF1, CBX5, CEP290, CNOT2, CTDSP2, ELK3, EXOC4, HECTD4, LAMP2, LGR5, LRRC4, LTA4H, MLXIP, MPHOSPH9, NAP1L1, PTPN11, SMUG1, WBP11
